Gene lists read by software from the paper's tables and supplementary files (Rummagene). Names were converted to human gene symbols, whatever the organism studied; row order is not kept.

Genes (10): C12orf57, C2, C3, C4A, C5, C6, C7, C9, PLAC8, SUPT20H
Column: entropy-26-00021.nxml-Table_A3-Abbreviation; entropy-26-00021.nxml-Table_10-Connection

Paper: PMC10814470
